Paper: PMC5124670
Gene lists read by software from the paper's tables and supplementary files (Rummagene). Names were converted to human gene symbols, whatever the organism studied; row order is not kept.

Column: IJG2016-4503840.nxml--Gene_name
Caption: of 18 circRNAs were both expressed in at least one DCIS and IDC sample (**Table 1**)  The 18 circRNAs expressed in at least one DCIS and IDC sample were listed. The genomic information and the chromosomal coordinate were related to the reference genome human hg19 (GRCh37). Ensemble isoform transcript id names were reportedNCLEIF5BSEC62CANXRPS23PTPRKPHF14KIAA2026SMC3FAUCTTNRP11-982M15.2SNAP23COL1A1PTOV1UBL5PYGB
Genes (16): BRD10, CANX, COL1A1, CTTN, EIF5B, FAU, NUCLEOLIN, PHF14, PTOV1, PTPRK, PYGB, RPS23, SEC62, SMC3, SNAP23, UBL5
